Gene lists read by software from the paper's tables and supplementary files (Rummagene). Names were converted to human gene symbols, whatever the organism studied; row order is not kept.

Genes (2442): AAK1 AAMDC AAR2 AARS1 AASDHPPT ABAT ABCC1 ABCD1 ABCE1 ABCF1 ABCF2 ABCF3 ABHD12 ABI1 ABLIM3 ABRACL ACAA1 ACAA2 ACADM ACADVL ACAP2 ACAT1 ACAT2 ACBD3 ACIN1 ACLY ACO2 ACOT7 ACOT9 ACOX1 ACOX3 ACSF2 ACSL3 ACSL4 ACTB ACTG1 ACTN1 ACTN4 ACTR10 ACTR1A ACTR2 ACTR3 ADA ADAM10 ADAM9 ADAMTS1 ADAR ADD1 ADD3 ADH4 ADH5 ADIRF ADK ADPGK ADPRS ADRM1 ADSL ADSS2 ADTRP AFG3L2 AGGF1 AGK AGL AGPS AHCY AHCYL1 AHNAK AHNAK2 AHSA1 AIDA AIFM1 AIMP1 AIMP2 AIP AK1 AK2 AK3 AKAP12 AKAP13 AKAP9 AKR1A1 AKR1B1 AKT1 AKT1S1 ALCAM ALDH18A1 ALDH1A1 ALDH1B1 ALDH1L2 ALDH2 ALDH7A1 ALDH9A1 ALDOA ALDOC ALG1 ALG12 ALMS1 ALYREF AMPD2 AMPD3 ANAPC1 ANKFY1 ANKLE2 ANKRD13A ANP32E ANPEP ANXA1 ANXA11 ANXA2 ANXA3 ANXA4 ANXA5 ANXA6 ANXA7 AP1B1 AP1G1 AP1M1 AP1S1 AP1S2 AP2A1 AP2A2 AP2B1 AP2M1 AP3B1 AP3D1 AP3M1 AP3S1 APBB1 APEH APEX1 API5 APIP APMAP APOB APOC3 APOL2 APP APPL1 APPL2 APRT ARCN1 ARF4 ARFGAP1 ARFGAP3 ARFGEF1 ARFGEF2 ARFIP1 ARHGAP1 ARHGAP17 ARHGAP18 ARHGAP29 ARHGAP35 ARHGAP5 ARHGDIA ARHGEF1 ARHGEF10 ARHGEF17 ARHGEF2 ARHGEF7 ARID1A ARIH1 ARL1 ARL3 ARL6IP5 ARLN ARMC9 ARMCX1 ARPC1A ARPC1B ARPC2 ARPC3 ARPC5 ARPC5L ARPP19 ARSB ASAP1 ASAP2 ASCC2 ASCC3 ASMTL ASNS ASPH ASPSCR1 ASS1 ATAD1 ATE1 ATG16L1 ATG3 ATG4B ATG7 ATIC ATL3 ATOX1 ATP13A1 ATP1A1 ATP1B3 ATP2A2 ATP2B1 ATP2B4 ATP2C1 ATP5F1A ATP5F1B ATP5F1C ATP5IF1 ATP5ME ATP5MG ATP5PB ATP5PD ATP5PF ATP5PO ATP6V0A1 ATP6V0D1 ATP6V1A ATP6V1C1 ATP6V1D ATP6V1F ATP6V1G3 ATP6V1H ATRX ATXN10 ATXN2 ATXN2L AUP1 B2M BAG2 BAG3 BAG4 BAG5 BAG6 BANF1 BASP1 BAX BCAP29 BCAR1 BCAR3 BCAS2 BCAT1 BCAT2 BCL10 BGN BICC1 BICD1 BICD2 BID BIN1 BLMH BLOC1S2 BLVRA BLVRB BMS1 BNIP1 BORCS7 BRK1 BSDC1 BSG BST1 BTF3 BTF3L4 BUB3 BYSL BZW1 BZW2 C12orf57 C1QBP C1orf198 C1orf50 C2orf76 C3orf38 C7orf25 CAB39 CACYBP CAD CALCOCO2 CALD1 CALHM2 CALHM5 CALR CALU CAMK1 CAND1 CANX CAP1 CAP2 CAPG CAPN1 CAPN12 CAPN2 CAPNS1 CAPZA1 CAPZA2 CAPZB CARS1 CASP3 CASP4 CAST CAT CAV1 CAV2 CAVIN1 CAVIN2 CAVIN3 CBR1 CBS CBX1 CBX3 CCDC124 CCDC158 CCDC22 CCDC32 CCDC43 CCDC47 CCDC50 CCDC6 CCDC80 CCDC85C CCDC88A CCDC93 CCND1 CCNDBP1 CCS CCT2 CCT3 CCT4 CCT5 CCT6A CCT6B CCT7 CCT8 CD151 CD276 CD44 CD46 CD59 CD81 CD99 CD99L2 CDC26 CDC37 CDC42 CDC42BPB CDC42EP1 CDC73 CDIPT CDK4 CDK5RAP3 CDK6 CDKN1A CDV3 CEMIP CENPV CEP170 CEP295 CEP43 CERCAM CERS2 CFL1 CFL2 CHAMP1 CHCHD3 CHERP CHID1 CHMP1A CHMP2A CHMP4B CHMP7 CHORDC1 CHP1 CHPF2 CIAO1 CIAO2B CIAPIN1 CISD1 CISD2 CKAP4 CKAP5 CKB CLASP1 CLASP2 CLCC1 CLIC1 CLIC4 CLINT1 CLIP1 CLPP CLPTM1 CLTA CLTB CLTC CLUH CMAS CMBL CMPK1 CNBP CNDP2 CNN1 CNN2 CNN3 CNOT1 CNOT12 CNOT9 CNPY2 CNPY3 CNTNAP1 COA4 COG1 COG2 COG3 COL11A1 COL12A1 COL1A1 COL1A2 COL3A1 COL4A1 COL5A1 COL5A2 COL6A1 COL6A2 COL6A3 COL7A1 COLEC12 COLGALT1 COPA COPB1 COPB2 COPE COPG1 COPG2 COPRS COPS2 COPS3 COPS4 COPS5 COPS6 COPS7A COPZ1 COPZ2 CORO1B CORO1C COTL1 COX4I1 COX5B COX6B1 CPA4 CPD CPNE1 CPOX CPPED1 CPSF4 CPSF6 CPT1A CRABP2 CRTAP CRYAB CS CSDE1 CSE1L CSK CSNK2A2 CSPG4 CSRP1 CSRP2 CSTB CSTF1 CTBP1 CTBP2 CTH CTHRC1 CTNNA1 CTNNA2 CTNNB1 CTNND1 CTPS1 CTSA CTSB CTSC CTSD CTSL CTSZ CTTN CTTNBP2NL CUL1 CUL2 CUL3 CUL4A CUL4B CUTA CYB561D2 CYB5A CYB5B CYB5R1 CYB5R3 CYBA CYC1 CYCS CYFIP1 CYLC1 CYP20A1 CYRIB CZIB DAB2 DAD1 DAP DAPK3 DARS1 DBI DBN1 DBNL DCK DCPH1 DCPS DCTD DCTN2 DCTN3 DCTN4 DDAH1 DDAH2 DDB1 DDI2 DDOST DDR2 DDRGK1 DDX1 DDX17 DDX21 DDX24 DDX3X DDX3Y DDX42 DDX46 DDX5 DDX52 DDX6 DECR1 DEGS1 DENND10 DENR DERL1 DESI2 DFFA DGKA DGLUCY DHCR24 DHRS7 DHX15 DHX29 DHX36 DHX9 DIABLO DIAPH1 DIAPH2 DIPK1A DIS3 DKC1 DKK3 DLAT DLD DLG1 DLG5 DLGAP4 DLST DNAAF5 DNAJA1 DNAJA2 DNAJB1 DNAJB11 DNAJB4 DNAJC1 DNAJC11 DNAJC13 DNAJC19 DNAJC2 DNAJC3 DNAJC7 DNAJC8 DNM1L DNM2 DNMBP DNPH1 DOCK10 DOCK4 DOCK5 DPF2 DPM1 DPM3 DPP3 DPP7 DPYD DPYSL2 DPYSL3 DR1 DRG1 DSP DST DSTN DTD1 DTX3L DUT DYNC1H1 DYNC1I2 DYNC1LI1 DYNC1LI2 DYNLL1 DYNLL2 DYNLT1 DYNLT3 ECHDC1 ECHS1 ECM1 EDC4 EDF1 EEA1 EEF1B2 EEF1D EEF1G EEF2 EEF2K EFEMP1 EFHD1 EFTUD2 EGFR EHD1 EHD2 EHD3 EIF2A EIF2AK2 EIF2AK4 EIF2B1 EIF2B2 EIF2S1 EIF2S2 EIF3A EIF3B EIF3E EIF3F EIF3G EIF3H EIF3I EIF3J EIF3K EIF3L EIF3M EIF4A1 EIF4A2 EIF4A3 EIF4B EIF4EBP1 EIF4EBP2 EIF4G1 EIF4G2 EIF4G3 EIF4H EIF5 EIF5A2 EIF5B EIF6 ELAVL1 ELMO2 ELMOD2 ELOC ELOVL1 ELP1 ELP2 EMC1 EMC3 EMC8 EMD EML2 EML4 ENAH ENDOD1 ENG ENO1 ENO2 ENOPH1 ENSA ENY2 EPB41 EPB41L1 EPB41L2 EPG5 EPHA2 EPHX1 EPN1 EPRS1 EPS15 EPS15L1 EPS8 ERAP1 ERBIN ERC1 ERGIC1 ERGIC3 ERH ERLIN1 ERLIN2 ERO1A ERP29 ERP44 ESD ESYT1 ESYT2 ETF1 ETFA ETFB ETHE1 EVI5L EWSR1 EXOC1 EXOC4 EXOC5 EXOC7 EXOC8 EXOSC4 EZR F3 F5 FABP3 FABP5 FAF2 FAH FAHD1 FAM114A1 FAM114A2 FAM120A FAM120B FAM162A FAM177A1 FAM3C FAM50A FAP FARP1 FARSA FARSB FAS FASN FASTKD2 FAU FBL FBLIM1 FBLN1 FBN1 FBXO3 FDFT1 FDPS FDXR FEN1 FERMT2 FERRY3 FGD4 FH FHL1 FHL2 FKBP10 FKBP14 FKBP15 FKBP1A FKBP2 FKBP3 FKBP4 FKBP7 FKBP8 FKBP9 FLII FLNA FLNB FLNC FLOT1 FLOT2 FLRT2 FMN2 FN1 FNDC3A FNDC3B FRMD6 FSCN1 FSTL1 FUBP1 FUBP3 FUCA1 FUCA2 FXR1 FYCO1 G3BP1 G3BP2 G6PD GALC GALE GALK1 GALNT10 GALNT2 GALNT5 GALNT7 GAMT GANAB GAPDH GAR1 GART GAS2L2 GATD1 GATD3 GBA1 GBE1 GBF1 GBP1 GCC2 GCLC GCLM GCN1 GCSH GDI1 GDI2 GET3 GET4 GFM1 GFPT1 GFUS GGA3 GGH GIGYF2 GIPC1 GIT1 GJA1 GLB1 GLG1 GLIPR1 GLMN GLO1 GLOD4 GLRX GLRX3 GLS GLTP GLUD1 GMFB GMPPB GMPR2 GMPS GNAI1 GNAI2 GNAI3 GNAS GNB1 GNB2 GNE GNG12 GNL1 GNL2 GNPAT GNPNAT1 GNS GOLGA2 GOLGA3 GOLGA4 GOLGA5 GOLGB1 GOLIM4 GOLM1 GOLM2 GOLT1B GON7 GOPC GORASP2 GOSR2 GOT1 GOT2 GPAT4 GPC1 GPD2 GPI GPN1 GPN3 GPR176 GPRC5A GPS1 GPX1 GPX4 GPX8 GRAMD2B GREM1 GRHPR GRIPAP1 GRN GRPEL1 GSDMD GSDME GSN GSR GSS GSTK1 GSTM2 GSTO1 GSTP1 GSTT1 GTF2E1 GTF2I GTF3C3 GTPBP4 GYG1 H1-0 H1-10 H1-2 H3-7 H4C1 H6PD HACD3 HACL2 HADH HADHA HADHB HAGH HARS1 HBS1L HDDC2 HDGF HDLBP HEATR5A HEATR5B HEBP1 HEBP2 HECTD1 HEG1 HERC4 HEXB HEXIM1 HGS HIBADH HIF1AN HINT2 HINT3 HK1 HK2 HLA-A HLA-B HLA-G HM13 HMGA1 HMGA2 HMGCS1 HMGN1 HMOX2 HNRNPA0 HNRNPA2B1 HNRNPA3 HNRNPC HNRNPD HNRNPDL HNRNPF HNRNPH1 HNRNPH2 HNRNPH3 HNRNPK HNRNPL HNRNPM HNRNPR HNRNPU HNRNPUL1 HOMER3 HOOK3 HP1BP3 HPCAL1 HPRT1 HSBP1 HSD17B10 HSD17B12 HSD17B4 HSP90AA1 HSP90AB1 HSP90B1 HSPA1A HSPA1L HSPA2 HSPA4 HSPA4L HSPA5 HSPA8 HSPA9 HSPB1 HSPB6 HSPB8 HSPD1 HSPE1 HSPG2 HSPH1 HTATIP2 HUWE1 HYCC1 HYI HYOU1 HYPK IAH1 IARS1 IARS2 ICAM1 IDE IDH1 IDH2 IDH3A IDH3B IDH3G IER3IP1 IFI16 IFIT1 IFIT3 IFIT5 IFT25 IGBP1 IGF2BP1 IGF2BP2 IGF2BP3 IGF2R IGFBP3 IGFBP4 IGFBP5 IGFBP6 IGFBP7 IKBIP IKBKB ILF2 ILF3 ILK IMMT IMPA1 IMPDH1 IMPDH2 INF2 INPP1 INPPL1 INTS13 IPO4 IPO5 IPO7 IPO9 IQGAP1 IRGQ IST1 ITGA1 ITGA11 ITGA2 ITGA3 ITGA7 ITGAV ITGB1 ITGB5 ITGBL1 ITPA ITPRID2 IWS1 JPT1 KALRN KANK2 KARS1 KATNAL2 KCNIP3 KDELR1 KDSR KHDRBS1 KHSRP KIAA1191 KIAA2013 KIF1C KIF2A KIF3A KIF5B KIFBP KIN KLC1 KPNA1 KPNA3 KPNA4 KPNB1 KRT1 KRT18 KRT19 KRT2 KRT34 KRT7 KRT9 KTN1 KYAT1 LACTB LACTB2 LAGE3 LAMA4 LAMB1 LAMB2 LAMC1 LAMP1 LAMTOR1 LAMTOR3 LAMTOR5 LAP3 LARP1 LARP4 LARP6 LARS1 LASP1 LDHA LDHB LEMD2 LEMD3 LETM1 LGALS1 LGALS3 LIG3 LIMA1 LIMS1 LIMS2 LIPA LLGL1 LMAN1 LMAN2 LMBRD1 LMCD1 LMNA LMNB1 LMNB2 LMO7 LMOD1 LMTK2 LNPEP LONP1 LOX LOXL2 LOXL3 LPCAT2 LPIN1 LPP LPXN LRCH3 LRP1 LRPAP1 LRPPRC LRRC47 LRRC59 LRRC8A LRRFIP1 LRRFIP2 LRSAM1 LSM2 LSM3 LSM8 LSS LTA4H LTN1 LUC7L3 LUM LUZP1 LYRM7 LZTFL1 M6PR MACF1 MACROH2A1 MACROH2A2 MAGED2 MAGOHB MAN1A2 MAN1B1 MAN2B1 MAN2B2 MANF MAP1A MAP1B MAP1S MAP2K1 MAP2K2 MAP2K3 MAP3K20 MAP4 MAP4K5 MAPK1 MAPK14 MAPK1IP1L MAPK3 MAPRE1 MAPRE2 MARCKS MAT2A MAT2B MATR3 MBOAT7 MCCC2 MCFD2 MCM4 MCRIP1 MDH1 MDH2 ME1 ME2 MEAK7 MECP2 MECR MEGF6 MESD METAP1 METAP2 MFF MFGE8 MFN1 MFN2 MGST1 MGST3 MIA2 MIA3 MICAL2 MIF MINPP1 MLEC MME MMS19 MMUT MON2 MPDU1 MPDZ MPG MPP2 MPRIP MPZL1 MRC2 MRPL11 MRPL15 MRPL2 MRPL22 MRPL27 MRPL28 MRPL37 MRPL38 MRPL39 MRPL44 MRPL46 MRPL47 MRPL49 MRPL53 MRPL54 MRPS27 MRPS9 MSN MSRB3 MSTO1 MT-CO3 MT-ND4 MT-ND5 MT-ND6 MTA1 MTAP MTCH2 MTDH MTHFD1 MTHFD1L MTHFD2 MTMR9 MTPN MTREX MUC16 MVP MXRA7 MXRA8 MYADM MYBBP1A MYD88 MYDGF MYH10 MYH13 MYH14 MYH7B MYH9 MYL6 MYLK MYO18A MYO1B MYO1C MYO1E MYO6 MYOF MYPN NAA10 NAA15 NACC1 NADSYN1 NAE1 NAF1 NAGK NAMPT NANS NAP1L1 NAP1L3 NAP1L4 NAPA NAPG NARS1 NAT1 NAT10 NBAS NCEH1 NCKAP1 NCLN NCOA7 NCSTN NDE1 NDRG1 NDRG3 NDUFA12 NDUFA13 NDUFA5 NDUFA7 NDUFA8 NDUFA9 NDUFAB1 NDUFB10 NDUFB3 NDUFB4 NDUFS1 NDUFS3 NDUFS4 NDUFS8 NDUFV1 NDUFV2 NEB NECTIN2 NEDD1 NEDD4 NEGR1 NEK7 NEK9 NEMF NENF NES NEU1 NEXN NF2 NFATC4 NFIC NFKB1 NFKB2 NHLRC2 NIBAN1 NIBAN2 NIPSNAP1 NIT2 NLE1 NLN NLRP10 NMD3 NME1 NME2 NME3 NMT1 NMT2 NNMT NNT NOC2L NOL6 NOLC1 NOP14 NOP2 NOP53 NOP56 NOP58 NOSIP NOTCH2 NPEPPS NPLOC4 NPM1 NPM3 NQO1 NRBP1 NRDC NSF NSFL1C NSUN2 NT5C NT5C2 NT5E NTM NTMT1 NTPCR NUB1 NUCB1 NUCLEOLIN NUDC NUDCD1 NUDCD2 NUDCD3 NUDT16 NUDT3 NUDT4 NUDT5 NUFIP2 NUMA1 NUP107 NUP133 NUP153 NUP155 NUP160 NUP214 NUP35 NUP37 NUP50 NUP62 NUP88 NUP93 NUPR1 NUTF2 NXN OAT OCIAD1 OCRL ODR4 OGDH OGT OLA1 OPA1 OPLAH OPTN OSBP OSBPL3 OSBPL8 OSTF1 OTUB1 OTULIN OVCA2 OXCT1 OXSR1 OXTR P3H1 P3H2 P3H3 P3H4 P4HA1 P4HA2 P4HB PA2G4 PAAF1 PABPN1 PACS1 PACSIN2 PAFAH1B1 PAFAH1B2 PAICS PAIP1 PAIP2 PAK2 PALLD PALM2AKAP2 PAPSS1 PAPSS2 PARK7 PARP1 PARP14 PARP4 PARVA PATJ PAWR PBDC1 PBXIP1 PCGF6 PCID2 PCK2 PCLO PCNA PCNP PCYOX1 PDAP1 PDCD10 PDCD4 PDCD5 PDCD6 PDCD6IP PDCL3 PDE12 PDE4DIP PDE5A PDE6D PDGFRB PDHA1 PDHB PDIA3 PDIA4 PDIA5 PDIA6 PDLIM1 PDLIM5 PDLIM7 PDPR PDRG1 PDS5A PDXDC1 PDXK PEA15 PEBP1 PEDS1 PELP1 PEPD PEX19 PFDN1 PFDN2 PFDN4 PFDN6 PFKL PFKM PFKP PFN1 PFN2 PGAM1 PGD PGK1 PGLS PGM1 PGM2 PGM2L1 PGM3 PGM5 PGRMC1 PGRMC2 PGS1 PHB1 PHB2 PHC2 PHGDH PHLDB2 PHPT1 PHYKPL PI4KA PICALM PIEZO1 PIGT PIN1 PIP4K2A PIP4K2C PITPNB PITRM1 PKD2 PKD2L1 PKIG PKM PLAA PLAT PLCB4 PLEC PLEKHM2 PLEKHO2 PLGRKT PLIN2 PLIN3 PLOD1 PLOD2 PLOD3 PLP2 PLPBP PLPP3 PLRG1 PLS3 PLSCR4 PLXNB2 PML PMM2 PMPCA PMPCB PMVK PNP PNPO POFUT2 POGLUT1 POLE4 POLR1C POLR2B POLR2E POLR2H PON2 POP1 PPA1 PPA2 PPAN PPAT PPFIBP1 PPIA PPIB PPIC PPIL1 PPIL2 PPIL4 PPM1F PPM1G PPME1 PPP1CA PPP1CB PPP1R12A PPP1R18 PPP1R7 PPP1R8 PPP2CA PPP2CB PPP2R1A PPP2R2A PPP2R3A PPP2R5D PPP2R5E PPP3R1 PPP4C PPP5C PPP6C PPP6R2 PRDX1 PRDX2 PRDX3 PRDX4 PRDX5 PRDX6 PREB PREP PREPL PRKAA1 PRKAR1A PRKAR2A PRKCA PRKCI PRKCSH PRKDC PRMT1 PRMT3 PRMT5 PRPF19 PRPF4 PRPF6 PRPF8 PRPSAP2 PRR14L PRRC1 PRRC2A PRRC2C PRRX1 PRUNE1 PSAP PSAT1 PSMA1 PSMA3 PSMA4 PSMA5 PSMA6 PSMA7 PSMB1 PSMB2 PSMB3 PSMB4 PSMB5 PSMB6 PSMB7 PSMC1 PSMC2 PSMC3 PSMC4 PSMC5 PSMC6 PSMD1 PSMD10 PSMD11 PSMD12 PSMD13 PSMD14 PSMD2 PSMD3 PSMD4 PSMD5 PSMD6 PSMD7 PSME1 PSME2 PSME3 PSME3IP1 PSMF1 PSMG1 PSPH PTAR1 PTBP1 PTDSS1 PTGES3 PTGIS PTGR1 PTK2 PTK7 PTMA PTMS PTPN1 PTPN11 PTPN14 PTPN23 PTRHD1 PUF60 PUM1 PURB PVR PXDN PXN PYCARD PYCR1 PYCR3 PYGB PYGL QDPR QNG1 QPCTL QPRT QSOX1 RAB10 RAB11FIP5 RAB14 RAB18 RAB1A RAB1B RAB21 RAB22A RAB23 RAB2A RAB32 RAB34 RAB3B RAB3GAP1 RAB3GAP2 RAB43 RAB5A RAB5B RAB5C RAB6A RAB6C RAB7A RAB8A RAB9A RABEP1 RABEP2 RABGAP1 RABGEF1 RABGGTA RABGGTB RAC1 RACK1 RAD23B RAD50 RAI14 RALA RALB RAN RANBP1 RANBP2 RANBP3 RANGAP1 RAP1A RAP1B RAP1GDS1 RAPH1 RARS1 RARS2 RASA1 RAVER1 RB1CC1 RBBP4 RBBP5 RBM17 RBM25 RBM28 RBM8A RBPJ RBPMS RBX1 RCN1 RCN2 RCN3 RDH10 RDX RECK RECQL REEP5 RELA RELB RELCH RER1 REXO2 RFTN1 RHOG RHOT2 RIC8A RILPL1 RIMOC1 RIPK1 RIPOR1 RNASET2 RNF115 RNF126 RNF14 RNF213 RNF214 RNH1 RNPEP RO60 ROCK1 ROCK2 RPA1 RPA2 RPA3 RPF2 RPL10 RPL10A RPL11 RPL12 RPL13 RPL15 RPL17 RPL18 RPL18A RPL19 RPL22 RPL22L1 RPL23 RPL23A RPL27 RPL27A RPL28 RPL29 RPL3 RPL30 RPL31 RPL32 RPL35 RPL35A RPL36 RPL38 RPL4 RPL5 RPL6 RPL7 RPL7A RPL7L1 RPL8 RPL9 RPLP2 RPN1 RPN2 RPP30 RPS11 RPS12 RPS13 RPS14 RPS15 RPS15A RPS16 RPS18 RPS19 RPS2 RPS20 RPS21 RPS24 RPS25 RPS27 RPS27A RPS27L RPS28 RPS3 RPS3A RPS4X RPS5 RPS6 RPS7 RPS8 RPS9 RPTOR RRAS RRAS2 RRBP1 RRP1 RRP12 RRS1 RSL1D1 RSU1 RTCB RTF2 RTN4 RTRAF RUVBL1 RUVBL2 RWDD4 S100A10 S100A11 S100A13 S100A16 S100A4 S100A6 SACM1L SAMD4A SAMM50 SAP30BP SAR1A SART1 SART3 SBDS SCAMP1 SCAMP2 SCAMP3 SCARB2 SCARF2 SCCPDH SCFD1 SCFD2 SCP2 SCRN1 SDCBP SDF2 SDF2L1 SDF4 SDHA SDHB SDHC SEC11A SEC13 SEC16A SEC22B SEC23A SEC23B SEC23IP SEC24A SEC24B SEC24C SEC24D SEC31A SEC61A1 SEC61G SEC62 SEC63 SEH1L SEL1L SELENBP1 SELENOM SEMA7A SERBP1 SERF2 SERPINB1 SERPINB2 SERPINB6 SERPINB7 SERPINE2 SERPING1 SERPINH1 SETD3 SF1 SF3A1 SF3A3 SF3B1 SF3B2 SF3B3 SF3B4 SFPQ SFXN1 SFXN3 SGCD SGTB SH2D4A SH3BGRL SH3BGRL3 SH3BP1 SH3GLB1 SH3KBP1 SH3PXD2B SHC1 SHMT2 SHROOM3 SIRAL1 SIRPA SIRPB1 SIRT3 SKIC2 SKIC3 SKIC8 SKP1 SLC12A2 SLC16A1 SLC16A2 SLC16A3 SLC1A5 SLC20A2 SLC24A4 SLC25A1 SLC25A11 SLC25A20 SLC25A24 SLC25A31 SLC25A4 SLC25A5 SLC25A6 SLC2A1 SLC30A7 SLC35E1 SLC38A2 SLC39A7 SLC3A2 SLC7A5 SLC9A6 SLC9A7 SLFN5 SLIRP SLK SLTM SMAP2 SMARCA1 SMARCA5 SMARCC1 SMARCC2 SMARCE1 SMC3 SMIM11 SMNDC1 SMS SMTN SMU1 SMURF2 SNAP23 SND1 SNF8 SNRNP200 SNRNP70 SNRPB2 SNRPC SNRPD2 SNRPD3 SNRPE SNRPF SNTB1 SNTB2 SNW1 SNX1 SNX12 SNX17 SNX18 SNX2 SNX3 SNX6 SNX9 SOAT1 SOD1 SOD2 SON SORBS3 SPAG9 SPARC SPART SPATS2 SPATS2L SPC24 SPCS1 SPCS2 SPCS3 SPTAN1 SPTBN1 SPTLC1 SPTLC2 SQOR SQSTM1 SRA1 SRGAP1 SRM SRP14 SRP19 SRP54 SRP68 SRP72 SRP9 SRPK1 SRPK2 SRPRA SRPRB SRRM1 SRRM2 SRRT SRSF1 SRSF10 SRSF2 SRSF9 SSB SSH3 SSR1 SSR3 SSR4 SSRP1 STAM STAT1 STAT2 STAT3 STAT6 STAU1 STAU2 STC2 STIM1 STIP1 STK3 STK38 STK39 STOM STOML2 STRAP STRN3 STT3A STT3B STX10 STX12 STX18 STX4 STX6 STX7 STXBP1 STXBP3 SUB1 SUCLA2 SUCLG1 SUCLG2 SUGT1 SUMO2 SUN2 SUPT16H SUPT5H SUPV3L1 SURF4 SWAP70 SYAP1 SYNC SYNCRIP SYNE1 SYNGR2 SYNJ2BP SYNPO SYNPO2 SYNRG TACC1 TAF15 TAGLN TAGLN2 TALDO1 TANC2 TAOK3 TAP1 TAPBP TAPBPL TARDBP TARS1 TARS3 TAX1BP3 TBC1D10B TBC1D13 TBC1D15 TBC1D2 TBC1D23 TBC1D4 TBC1D5 TBC1D9B TBCA TBCB TBCD TBCE TBKBP1 TBL1XR1 TBL2 TBL3 TCEA1 TCF25 TCIRG1 TCOF1 TCP1 TENT5C TES TEX2 TFG TFRC TGFB1I1 TGM2 TGOLN2 THBS1 THOP1 THRAP3 THUMPD1 THY1 TIGAR TIMM44 TIMM9 TJP1 TJP2 TKT TLN1 TM9SF1 TM9SF2 TM9SF3 TM9SF4 TMA7 TMED1 TMED10 TMED2 TMED4 TMED9 TMEM109 TMEM120A TMEM131 TMEM165 TMEM167A TMEM181 TMEM205 TMEM263 TMEM41B TMEM43 TMEM47 TMEM50A TMEM50B TMF1 TMOD3 TMPO TMSB10 TMSB4X TMX1 TNC TNPO1 TNPO3 TNS1 TNS3 TOM1L2 TOMM22 TOMM40 TOMM70 TOP1 TOP2A TOP2B TOR1AIP1 TOR1AIP2 TOR1B TP53BP1 TP53I11 TP53I3 TPBG TPD52L2 TPI1 TPM1 TPM4 TPP2 TPR TPT1 TRADD TRAF3 TRAF6 TRAFD1 TRAM1 TRAM2 TRAP1 TRAPPC14 TRAPPC3 TRIM16 TRIM25 TRIM28 TRIM32 TRIM56 TRIO TRIOBP TRIP11 TRIP12 TRIP4 TRIR TRMT1 TRMT112 TRMT61A TRNT1 TSC22D2 TSG101 TSLIG3A TSN TSSC4 TST TTC1 TTC27 TTC39C TTLL12 TUBA1B TUBA1C TUBAL3 TUBB TUBB4A TUBB6 TUFM TWF1 TWF2 TWSG1 TXLNA TXN TXNDC12 TXNDC17 TXNDC5 TXNL1 TXNRD1 TXNRD2 U2AF2 UACA UAP1 UBA1 UBA2 UBA5 UBA6 UBAP1 UBAP2L UBASH3B UBE2F UBE2H UBE2I UBE2K UBE2O UBE2R2 UBE4A UBE4B UBLCP1 UBQLN4 UBR1 UBR2 UBR3 UBR4 UBTF UBXN6 UBXN7 UCHL1 UCHL3 UCHL5 UFD1 UFL1 UGDH UGGT1 UGP2 UNC45A UPF1 UQCC1 UQCR10 UQCRB UQCRC1 UQCRC2 UQCRFS1 UQCRH URI1 USO1 USP14 USP15 USP16 USP24 USP47 USP5 USP53 USP7 USP8 USP9X UTP18 UTP6 UTRN VAC14 VAMP4 VAMP5 VAPA VAPB VARS1 VASN VASP VAT1 VBP1 VCF1 VCL VCP VCPIP1 VDAC1 VDAC3 VIM VIPAS39 VIRMA VKORC1 VPS11 VPS13C VPS16 VPS26A VPS26B VPS26C VPS28 VPS29 VPS33A VPS35 VPS35L VPS37A VPS41 VPS45 VPS4B VTI1B WARS1 WASF2 WASHC4 WASHC5 WDFY1 WDFY3 WDR1 WDR11 WDR26 WDR33 WDR44 WDR45B WDR5 WDR77 WFS1 WIPI2 WLS WNK1 XIAP XPNPEP1 XPO1 XPO5 XPOT XRCC1 XRCC5 XRCC6 XRN2 YAP1 YARS1 YBX3 YIF1A YIPF3 YKT6 YME1L1 YTHDF2 YWHAB YWHAE YWHAG YWHAH YWHAQ YWHAZ ZC3H14 ZC3H7A ZC3H7B ZC3HAV1 ZDHHC13 ZFAND2B ZFYVE1 ZMPSTE24 ZNF207 ZNF326 ZNF622 ZNFX1 ZNRD2 ZPR1 ZRANB2 ZW10 ZYX
Column: pnas.1710238114.sd01.xlsx-PSME1_Quiescent_Proteins-Gene_names
Caption: in proteins over time (9–11). The kdegradation values were analyzed for 3,861 protein groups (**Dataset S1**)

Genes (1229): AAK1 AARS1 ABCC1 ABCE1 ABCF1 ABRACL ACAA1 ACAA2 ACADM ACADVL ACAT1 ACBD3 ACLY ACO2 ACOT7 ACOX1 ACSL3 ACTB ACTG1 ACTN1 ACTN4 ACTR1A ACTR2 ACTR3 ADA ADD1 ADH5 ADIRF ADK ADPGK ADPRS ADRM1 ADSL AGGF1 AGPS AHCY AHCYL1 AHNAK AHSA1 AIFM1 AIMP1 AIMP2 AIP AK1 AKAP12 AKR1A1 AKR1B1 ALDH18A1 ALDH1A1 ALDH1B1 ALDH1L2 ALDH2 ALDH7A1 ALDH9A1 ALDOA ALDOC ALG1 ALG12 ALMS1 ANP32E ANPEP ANXA1 ANXA11 ANXA4 ANXA5 ANXA6 ANXA7 AP1G1 AP2A1 AP2A2 AP2B1 AP3B1 AP3D1 AP3M1 AP3S1 APEH APEX1 APMAP APPL1 APRT ARCN1 ARF4 ARFGAP1 ARHGAP1 ARHGAP17 ARHGAP35 ARHGDIA ARHGEF2 ARIH1 ARL1 ARL3 ARL6IP5 ARPC1A ARPC1B ARPC2 ARPC3 ARPC5 ARPC5L ARSB ASAP1 ASPH ASS1 ATG3 ATG7 ATIC ATL3 ATP13A1 ATP1A1 ATP1B3 ATP2A2 ATP2B4 ATP5F1A ATP5F1B ATP5F1C ATP5IF1 ATP5ME ATP5PB ATP5PF ATP5PO ATP6V0A1 ATP6V0D1 ATP6V1A ATXN2 AUP1 BAG2 BAG3 BANF1 BASP1 BAX BCAP29 BCAT1 BID BLMH BLVRA BLVRB BSG BZW2 C1QBP C1orf198 CALD1 CALR CALU CAND1 CANX CAP1 CAP2 CAPN1 CAPN2 CAPNS1 CAPZA1 CAPZA2 CAPZB CARS1 CASP3 CAST CAT CAV1 CAV2 CAVIN1 CAVIN3 CBR1 CBS CCDC22 CCDC43 CCDC6 CCDC85C CCT2 CCT3 CCT4 CCT5 CCT6A CCT6B CCT7 CCT8 CD151 CD44 CD59 CD81 CD99 CDC37 CDC42 CDC42BPB CDIPT CDK5RAP3 CDV3 CFL1 CFL2 CHCHD3 CHID1 CHMP4B CHP1 CKAP4 CKAP5 CLIC1 CLIC4 CLINT1 CLIP1 CLTB CLTC CMPK1 CNBP CNDP2 CNN1 CNN2 CNN3 CNOT1 CNOT12 CNOT9 CNPY2 COL12A1 COL1A1 COL1A2 COL5A1 COL6A1 COL6A2 COL6A3 COLGALT1 COPA COPB1 COPB2 COPG1 COPG2 COPS2 COPS4 COPS5 COPS6 COPS7A COPZ1 CORO1C COTL1 COX4I1 COX5B CPPED1 CRABP2 CRTAP CRYAB CSE1L CSNK2A2 CSRP1 CSRP2 CSTB CTNNA1 CTPS1 CTSA CTSB CTSC CTTN CUL1 CUL3 CUL4B CUTA CYB5B CYB5R1 CYB5R3 CYCS CYFIP1 DAB2 DAD1 DARS1 DBI DBN1 DBNL DCPH1 DCTD DCTN2 DDAH1 DDB1 DDOST DDX1 DDX17 DDX3Y DDX42 DDX46 DDX6 DENR DERL1 DGKA DHRS7 DHX9 DIAPH1 DKC1 DLAT DLD DLST DNAJA1 DNAJA2 DNAJB11 DNAJC13 DNM1L DNM2 DNPH1 DPP3 DPYSL2 DPYSL3 DRG1 DSTN DTD1 DYNC1H1 DYNC1I2 DYNC1LI1 DYNC1LI2 DYNLL1 DYNLL2 ECHDC1 ECHS1 EEA1 EEF1B2 EEF1D EEF1G EEF2 EFHD1 EFTUD2 EHD1 EHD2 EIF2AK2 EIF2B1 EIF2B2 EIF2S1 EIF2S2 EIF3A EIF3B EIF3G EIF3H EIF3I EIF3J EIF3L EIF4A1 EIF4A2 EIF4A3 EIF4B EIF4EBP1 EIF4G1 EIF4G2 EIF4H EIF5 EIF5B EIF6 ELAVL1 ELMO2 ELOC EMD EML4 ENAH ENO1 ENO2 ENOPH1 EPB41L2 EPHX1 EPRS1 EPS15L1 ERAP1 ERGIC1 ERH ERLIN1 ERLIN2 ERO1A ERP29 ERP44 ESD ESYT1 ESYT2 ETF1 ETFB ETHE1 EXOC4 EXOC8 EZR FABP5 FAF2 FAH FAHD1 FAM114A1 FAM120A FAM3C FAP FARP1 FARSA FARSB FASN FAU FBL FBN1 FERMT2 FH FHL1 FHL2 FKBP10 FKBP14 FKBP15 FKBP1A FKBP2 FKBP3 FKBP4 FKBP9 FLII FLNA FLNB FLNC FLOT1 FLOT2 FN1 FNDC3B FSCN1 FUBP1 G3BP1 G6PD GALK1 GALNT2 GANAB GAPDH GART GATD3 GBE1 GBP1 GCLM GCN1 GDI2 GET4 GFPT1 GGH GLG1 GLO1 GLOD4 GLRX GLS GLUD1 GMFB GMPS GNAI2 GNB1 GNB2 GOLGA3 GOLGA4 GOLGB1 GOLIM4 GOLT1B GOPC GOSR2 GOT1 GOT2 GPD2 GPI GPS1 GPX1 GPX4 GRAMD2B GREM1 GRHPR GRN GRPEL1 GSDME GSN GSR GSS GSTK1 GSTO1 GSTP1 H3-7 H4C1 HADHA HADHB HARS1 HBS1L HDDC2 HDGF HDLBP HEBP1 HEBP2 HERC4 HEXB HGS HIBADH HK1 HLA-A HM13 HMGA1 HMGA2 HNRNPA0 HNRNPA2B1 HNRNPA3 HNRNPC HNRNPD HNRNPDL HNRNPF HNRNPH1 HNRNPH2 HNRNPK HNRNPL HNRNPM HNRNPR HNRNPU HP1BP3 HPCAL1 HPRT1 HSD17B10 HSD17B12 HSD17B4 HSP90AA1 HSP90AB1 HSP90B1 HSPA1A HSPA1L HSPA2 HSPA4 HSPA5 HSPA8 HSPA9 HSPB1 HSPB6 HSPD1 HSPE1 HSPH1 HUWE1 HYOU1 HYPK IARS1 IDE IDH1 IDH2 IDH3A IDH3G IER3IP1 IFIT5 IGF2BP2 IGF2BP3 IGF2R IGFBP7 IKBIP ILF2 ILF3 ILK IMMT IMPA1 IMPDH2 INF2 IPO5 IPO7 IPO9 IQGAP1 IRGQ IST1 ITGA1 ITGB1 ITGB5 KARS1 KATNAL2 KDSR KHDRBS1 KHSRP KIF5B KLC1 KPNA1 KPNA3 KPNA4 KPNB1 KRT18 KRT19 KRT7 KTN1 LACTB LACTB2 LAMA4 LAMC1 LAMP1 LAMTOR1 LARP1 LARS1 LASP1 LDHA LDHB LETM1 LGALS1 LIMA1 LIMS1 LIMS2 LMAN1 LMAN2 LMCD1 LMNA LMNB1 LMNB2 LMO7 LMOD1 LMTK2 LNPEP LONP1 LOXL2 LPP LPXN LRP1 LRPAP1 LRPPRC LRRC47 LRRC59 LRRFIP1 LSM3 LSM8 LSS LTA4H LZTFL1 M6PR MACF1 MACROH2A1 MAGOHB MANF MAP1A MAP1B MAP1S MAP2K2 MAP2K3 MAP3K20 MAP4 MAPK1 MAPK1IP1L MAPRE1 MARCKS MBOAT7 MCFD2 MDH1 MDH2 MEAK7 MECP2 MESD METAP1 MFGE8 MGST1 MIF MLEC MMS19 MPDU1 MPRIP MRC2 MSN MSRB3 MT-CO3 MTAP MTCH2 MTDH MTHFD1 MTMR9 MVP MXRA7 MYADM MYDGF MYH10 MYH13 MYH14 MYH9 MYL6 MYLK MYO1B MYO1C MYO6 MYOF NAA10 NAA15 NAE1 NAGK NAMPT NANS NAP1L1 NAPA NARS1 NCKAP1 NCLN NDRG1 NDUFA5 NDUFA9 NDUFB3 NDUFS1 NDUFS4 NEDD4 NEK7 NES NEXN NHLRC2 NIBAN2 NME1 NME2 NMT1 NMT2 NNMT NNT NOP2 NOP56 NOP58 NPEPPS NPLOC4 NPM1 NQO1 NRBP1 NRDC NSF NSFL1C NT5C2 NT5E NTMT1 NTPCR NUCB1 NUCLEOLIN NUDC NUDCD1 NUDT5 NUP107 NUP133 NUP155 NUP160 NUP214 OGDH OLA1 OPLAH OSBP OSBPL3 OTUB1 OXSR1 P3H1 P4HA1 P4HA2 P4HB PA2G4 PABPN1 PACSIN2 PAFAH1B1 PAFAH1B2 PAICS PAK2 PALLD PALM2AKAP2 PARK7 PARP4 PARVA PAWR PCK2 PCLO PCNA PCNP PCYOX1 PDAP1 PDCD10 PDCD5 PDCD6IP PDIA3 PDIA4 PDIA5 PDIA6 PDLIM1 PDLIM5 PDLIM7 PDXK PEA15 PEBP1 PEPD PFDN4 PFKL PFKM PFKP PFN1 PFN2 PGAM1 PGD PGK1 PGLS PGM1 PGM2 PGM2L1 PGM3 PGM5 PGRMC1 PGRMC2 PHB1 PHB2 PHGDH PICALM PIN1 PIP4K2A PITPNB PITRM1 PKM PLAA PLEC PLIN3 PLOD1 PLOD2 PLOD3 PLS3 PML PMM2 PMPCA PNP PNPO POFUT2 PON2 PPA1 PPA2 PPIA PPIB PPIC PPIL1 PPME1 PPP1R12A PPP1R7 PPP2CA PPP2R1A PPP2R2A PRDX1 PRDX2 PRDX3 PRDX4 PRDX5 PRDX6 PREP PRKAA1 PRKAR2A PRKCA PRKCSH PRKDC PRMT1 PRMT5 PRR14L PSAP PSAT1 PSMA1 PSMA3 PSMA4 PSMA5 PSMA6 PSMA7 PSMB1 PSMB2 PSMB3 PSMB5 PSMB6 PSMB7 PSMC1 PSMC2 PSMC3 PSMC4 PSMC5 PSMC6 PSMD1 PSMD10 PSMD11 PSMD12 PSMD13 PSMD2 PSMD3 PSMD4 PSMD5 PSMD6 PSMD7 PSME1 PSME2 PSMG1 PTBP1 PTGES3 PTGIS PTGR1 PTMA PTMS PTPN1 PXN PYCR1 PYGB PYGL QDPR QNG1 RAB10 RAB11FIP5 RAB14 RAB18 RAB1A RAB1B RAB21 RAB23 RAB2A RAB3B RAB3GAP1 RAB3GAP2 RAB5C RAB6A RAB6C RAB7A RABGAP1 RAC1 RACK1 RAD23B RAI14 RALA RAN RANBP1 RANGAP1 RAP1B RAP1GDS1 RARS1 RBBP4 RBX1 RCN1 RCN2 RCN3 RDH10 RDX RECK RECQL REEP5 RER1 REXO2 RFTN1 RHOG RIC8A RILPL1 RIMOC1 RIPOR1 RNH1 RNPEP RO60 ROCK2 RPL10 RPL10A RPL11 RPL12 RPL13 RPL15 RPL17 RPL18 RPL18A RPL19 RPL22 RPL23A RPL27 RPL27A RPL28 RPL29 RPL3 RPL30 RPL32 RPL35 RPL35A RPL36 RPL38 RPL4 RPL5 RPL6 RPL7 RPL7A RPL8 RPL9 RPLP2 RPN1 RPN2 RPP30 RPS11 RPS12 RPS13 RPS14 RPS15 RPS15A RPS16 RPS18 RPS19 RPS2 RPS20 RPS21 RPS25 RPS27 RPS27A RPS27L RPS28 RPS3 RPS3A RPS4X RPS5 RPS6 RPS7 RPS9 RRAS RRBP1 RSU1 RTCB RTN4 RTRAF RUVBL1 RUVBL2 S100A10 S100A11 S100A13 S100A16 SAMM50 SAR1A SBDS SCAMP3 SCARB2 SCCPDH SCFD1 SCP2 SCRN1 SDCBP SDF2 SDHA SEC13 SEC22B SEC23A SEC24B SEC24C SEC24D SEC31A SEC61A1 SEC61G SEC62 SEH1L SERBP1 SERPINB1 SERPINB2 SERPINB6 SERPINB7 SERPINH1 SF1 SF3A1 SF3B1 SFPQ SH2D4A SH3BGRL SH3BGRL3 SH3GLB1 SKIC2 SKIC3 SKP1 SLC16A1 SLC24A4 SLC25A1 SLC25A24 SLC25A31 SLC25A4 SLC25A5 SLC25A6 SLC35E1 SLC39A7 SLC3A2 SLC7A5 SMARCC2 SND1 SNRNP70 SNRPD2 SNX1 SNX18 SNX6 SNX9 SOD1 SPAG9 SPARC SPCS1 SPCS2 SPCS3 SPTAN1 SPTBN1 SPTLC1 SQOR SRM SRP54 SRP68 SRP72 SRP9 SRPRA SRPRB SRSF1 SRSF10 SRSF2 SSB SSH3 SSR1 SSR4 STAM STAT1 STAT6 STIP1 STOM STRAP STT3A STT3B STX12 STX18 STXBP1 SUB1 SUCLA2 SUCLG1 SUGT1 SUMO2 SUN2 SURF4 SYNCRIP SYNE1 SYNPO2 TAF15 TAGLN TAGLN2 TALDO1 TARS1 TBC1D23 TBCA TBCE TCOF1 TCP1 TES TFG TFRC TGFB1I1 TGM2 THBS1 THY1 TIMM44 TIMM9 TKT TLN1 TM9SF2 TM9SF3 TMED10 TMED2 TMED4 TMEM165 TMEM167A TMEM205 TMEM263 TMEM41B TMEM43 TMOD3 TMPO TMSB10 TMSB4X TMX1 TNPO1 TOM1L2 TOR1AIP1 TOR1AIP2 TP53BP1 TP53I3 TPBG TPD52L2 TPI1 TPM1 TPM4 TPP2 TPR TPT1 TRIM16 TRIM25 TRIM28 TRIO TRIOBP TRIP11 TSC22D2 TSLIG3A TSN TTLL12 TUBA1B TUBAL3 TUBB TUBB4A TUBB6 TUFM TWF1 TWF2 TXN TXNDC12 TXNDC17 TXNDC5 TXNL1 TXNRD1 TXNRD2 UAP1 UBA1 UBA6 UBAP2L UBE2I UCHL1 UCHL3 UFD1 UGDH UGGT1 UGP2 UNC45A UPF1 UQCR10 UQCRC1 UQCRC2 UQCRFS1 UQCRH URI1 USO1 USP14 USP5 USP9X UTRN VAPA VAPB VARS1 VASP VAT1 VCL VCP VDAC1 VDAC3 VIM VPS13C VPS26A VPS29 VPS35 VPS35L VPS45 WARS1 WDFY1 WDR1 WDR11 WDR77 WFS1 XPNPEP1 XPO1 XPOT XRCC5 XRCC6 YARS1 YIF1A YWHAB YWHAE YWHAG YWHAH YWHAQ YWHAZ ZC3H7B ZW10 ZYX
Column: pnas.1710238114.sd01.xlsx-PSME1_Quiescent_Rates-Gene_names
Caption: in proteins over time (9–11). The kdegradation values were analyzed for 3,861 protein groups (**Dataset S1**)

Paper: PMC5715755 (part 2 of 2)
